Paper: PMC3423574
Source: Rummagene, which extracts columns of genes from supplementary tables. Genes are given as human symbols even where the study used another organism, and not in the table's order.

Column: v1.xml-Table_I-Symbol
Genes (8): CDH11, IL1B, MMP10, MMP3, RORB, SYK, TIMP2, TSHR
